Gene lists read by software from the paper's tables and supplementary files (Rummagene). Names were converted to human gene symbols, whatever the organism studied; row order is not kept.

Genes (10): BMF, MYD88, CASP8, NLRP3, TNF, CASP3, BCL2L1, FASLG, TP53, BCL2L11
Column: srep20797.nxml--Protein
Caption: which is approximately 1100 times more mutated in cancer as compared to the normal (**Table 1**)  Most mutated apoptosis proteins in cancer (Top 10)TP53MYD88TNFCASP8NLRP3BMFBCL2L1FASLGCASP3BCL2L11

Paper: PMC4748276
